Paper: PMC9963638
Source: Rummagene, which extracts columns of genes from supplementary tables. Genes are given as human symbols even where the study used another organism, and not in the table's order.

Column: molecules-28-01723.nxml--Gene
Caption: and were calculated using the 2−ΔΔCt method. The specific primer sequences are listed in **Table 2**  Primer sequences of the genes used for quantitative real-time polymerase chain reactionIL-6IL-1βTNF-αCXCL1CCL2CCL3CXCL10CCL20IFN-βCCL17CXCL9IFIT2Actin
Genes (9): CCL17, CCL2, CCL20, CCL3, CXCL1, CXCL10, CXCL9, IFIT2, IL6
